Paper: PMC9822106 (part 175 of 178)
Source: Rummagene, which extracts columns of genes from supplementary tables. Genes are given as human symbols even where the study used another organism, and not in the table's order.

Column: pcbi.1010761.s009.xlsx-Fib_GEMs-V5814
Genes (15): TAMALIN, ATP8B4, TCN2, USPL1, PLXNC1, RETREG1, SIRPG, COL19A1, S100B, LY9, FAM110D, CSF2, VSTM1, AOC1, CEMIP

Column: pcbi.1010761.s009.xlsx-Fib_GEMs-V5815
Genes (14): LGALS7B, AIF1, SMOC2, CXCR6, HASPIN, TBX21, IL2RA, ZXDA, RNASE7, MPZL3, GARIN2, MS4A4A, NTS, SMIM43

Column: pcbi.1010761.s009.xlsx-Fib_GEMs-V5816
Genes (14): C10orf95, PDGFD, KIAA1958, GPR183, CTSW, ENPP5, SELE, WFDC1, TMEM86B, FCER1A, CD300LF, CDC20, TLR7, MYCT1

Column: pcbi.1010761.s009.xlsx-Fib_GEMs-V5817
Genes (16): BRF1, AMPD3, ZNF80, FCN1, CD28, GZMA, MYL1, ASB7, GABRP, CD52, FBN2, ADRB2, ZNF280B, GPR15LG, HDC, FRMD3

Column: pcbi.1010761.s009.xlsx-Fib_GEMs-V5818
Genes (14): CCL23, BPIFB1, CCR5, FCRLA, CCL7, CPVL, TYROBP, KIAA0825, JAKMIP1, DSC2, ELN, IL1B, HSPA6, HCAR3

Column: pcbi.1010761.s009.xlsx-Fib_GEMs-V5819
Genes (16): ZNF43, CCDC170, DTHD1, KLK5, C1QA, SORL1, PDCD1, FCRL6, MSLN, KCNQ1, MCOLN2, C19orf38, PARP15, TNXB, CD22, ICOS

Column: pcbi.1010761.s009.xlsx-Fib_GEMs-V5820
Genes (15): CD79A, TRIM14, SAP25, UNC13D, ADAP1, PDCD1, GGT1, LILRA1, UBE2C, NINJ2, MUC4, SST, CIITA, CSF3, BACH2

Column: pcbi.1010761.s009.xlsx-Fib_GEMs-V5821
Genes (15): GNG8, RPS27, LY86, MACC1, WIPF3, SLCO2B1, ADAM28, CA9, NOSTRIN, LYL1, ADCK1, CCDC102B, LYVE1, THBS4, CYSLTR1

Column: pcbi.1010761.s009.xlsx-Fib_GEMs-V5822
Genes (14): SNAPC4, ENPP5, RABL2A, ZFPM1, PARD6B, SEL1L3, SPRR2G, SLC1A7, SLC16A6, WIPF3, CEMIP, TM6SF1, ECM2, APOBR

Column: pcbi.1010761.s009.xlsx-Fib_GEMs-V5823
Genes (16): CD27, IL1RN, FGL2, LILRA2, GNG4, KREMEN2, STAG3, TMEM170B, COCH, FCRL6, ZNF169, ZXDA, KLRF1, PRF1, PLAGL2, MAOB

Column: pcbi.1010761.s009.xlsx-Fib_GEMs-V5824
Genes (15): TAPT1, ITGB2, RNF157, FAM110D, FRZB, ZBTB32, TLR7, GZMK, MAD2L1, RGS1, RHEX, TMPRSS6, MME, GRK3, CATSPER2

Column: pcbi.1010761.s009.xlsx-Fib_GEMs-V5825
Genes (16): SYP, ROBO4, SERINC2, TMPRSS11E, MCTP1, H2BC15, NOD2, JAML, RNASE6, C1QA, TRAPPC2, ICOSLG, IGSF22, CCR6, CD4, TMPRSS6

Column: pcbi.1010761.s009.xlsx-Fib_GEMs-V5826
Genes (11): ABI3, CD300A, MSLN, TOP2A, INPP4B, DERL3, DGKQ, ZC3H12D, ZNF891, H4C16, LAMP3

Column: pcbi.1010761.s009.xlsx-Fib_GEMs-V5827
Genes (14): CCL18, PLA2G2A, ZNF879, PARP15, ST6GAL1, ATP2A3, CNNM3, ADAP1, SPEF2, CD6, LTF, PTPRB, LILRB4, RAPGEF3

Column: pcbi.1010761.s009.xlsx-Fib_GEMs-V5828
Genes (14): AGER, C1QA, PTPRB, PHLPP2, CD1A, FGFBP3, CXCR2, CBFA2T3, SPMIP8, MUC4, TESC, L1TD1, VSTM1, OVOL1

Column: pcbi.1010761.s009.xlsx-Fib_GEMs-V5829
Genes (14): OLFML2B, H2BC15, PLEKHN1, FLT1, ZKSCAN2, SMPD3, RAD51B, GPR146, UBAP1L, MFAP5, CDA, GNGT2, HARBI1, LAX1

Column: pcbi.1010761.s009.xlsx-Fib_GEMs-V5830
Genes (13): LRRC17, PAGE2, CD8B, ZNF675, ZBP1, ZNF582, KRT8, ZBTB18, ADGRE1, THBD, ARAP2, FAM162B, CCL11

Column: pcbi.1010761.s009.xlsx-Fib_GEMs-V5831
Genes (11): CDK1, SLA, ERP27, OLIG1, UBASH3A, SSTR3, MTO1, MSMB, UPK1B, CEACAM21, NLRP3

Column: pcbi.1010761.s009.xlsx-Fib_GEMs-V5832
Genes (16): ATP1A3, LILRB2, RLN1, RADX, TC2N, MBOAT1, ITGA4, BCAM, PDE2A, IL10RA, LAT2, CST1, MAGEE1, ITGB8, PF4, HSPA1L

Column: pcbi.1010761.s009.xlsx-Fib_GEMs-V5833
Genes (14): CSF3R, ARRDC5, SAMD3, ENHO, HS3ST3B1, PRSS57, CARF, TLR6, GZMK, KDR, CES4A, CXCR6, THBD, ZNF684

Column: pcbi.1010761.s009.xlsx-Fib_GEMs-V5834
Genes (12): JAKMIP2, DSP, FAM110D, NDST2, GPR35, GZMK, SPN, GPR68, HEPHL1, SORT1, POLH, ACSL6

Column: pcbi.1010761.s009.xlsx-Fib_GEMs-V5835
Genes (12): ZNF764, CD27, GJB6, SERPINI1, LILRA6, KRT13, CGAS, CXCL12, RNF39, DTHD1, TM4SF18, TDRD9

Column: pcbi.1010761.s009.xlsx-Fib_GEMs-V5836
Genes (16): ELAPOR1, SLC4A8, PCOLCE2, MUC4, TMEM191C, GIMAP6, ODAPH, LRG1, PLD4, TPD52, DLEU7, ACADSB, TMEM255B, PLAG1, TESC, NAP1L3

Column: pcbi.1010761.s009.xlsx-Fib_GEMs-V5837
Genes (15): LST1, MVB12B, ICOSLG, CCRL2, SYTL3, CENPM, LTA, KDR, SOX18, GPR35, DNHD1, SLCO4A1, NDST2, XCL2, MYCT1

Column: pcbi.1010761.s009.xlsx-Fib_GEMs-V5838
Genes (12): PLCH2, STAG3, SERPINI1, MYO15B, SOX17, FGL2, CLEC12A, EPHA1, NMUR1, EPCIP, MSMP, CPNE7

Column: pcbi.1010761.s009.xlsx-Fib_GEMs-V5839
Genes (14): GPR171, CARMIL2, ZBTB26, F8A3, PCDH1, ST8SIA4, CDH6, MT1H, GIMAP8, CHN2, TNFRSF10A, EBI3, CCR10, HCAR2

Column: pcbi.1010761.s009.xlsx-Fib_GEMs-V5840
Genes (12): CDA, TRAPPC5, CEP295, PPP1R14A, CD160, CLEC14A, RASGRP1, MFAP4, FCN1, IL36RN, SYP, LRRC15

Column: pcbi.1010761.s009.xlsx-Fib_GEMs-V5841
Genes (14): FOLR3, IGF1, IL3RA, LILRB1, UBASH3B, SYT15, DHFR2, LCN2, SLAMF1, PIF1, TF, EPCIP, CD19, CST6

Column: pcbi.1010761.s009.xlsx-Fib_GEMs-V5842
Genes (16): C1QC, FXYD2, NLRP12, CAPG, KIR3DL2, CD33, SPTSSB, ZNF251, LRRC37A2, SH2D3C, ZNF549, CYB561D1, GCNT2, ZNF280B, BEND7, SHISA2

Column: pcbi.1010761.s009.xlsx-Fib_GEMs-V5843
Genes (12): NPIPB4, CCDC180, EHF, GJB6, JHY, SMIM1, INTS6L, CTSW, MUCL1, FGD2, FLT4, IL4I1

Column: pcbi.1010761.s009.xlsx-Fib_GEMs-V5844
Genes (14): FANK1, KRT78, CLCA4, SYK, GALNT6, ZNF280B, IL11, PF4, ADM5, CPEB3, KIR3DL1, IL36RN, ADGRL2, CXCR3

Column: pcbi.1010761.s009.xlsx-Fib_GEMs-V5845
Genes (16): SLC6A16, S100Z, AKR1C3, MSMP, CA13, ZNF257, DHRS9, PAEP, NRGN, LYL1, SEZ6, GCNT1, DENND2D, FCN1, DMKN, SELL

Column: pcbi.1010761.s009.xlsx-Fib_GEMs-V5846
Genes (15): EMCN, ACRBP, SLC18A2, NELL2, SLC14A1, COLGALT2, CCNB2, TTC22, TYROBP, BCAS3, ZNF552, TADA2B, CD163, ACTL8, CSF1R

Column: pcbi.1010761.s009.xlsx-Fib_GEMs-V5847
Genes (15): TMCC3, CD22, NELL2, SMIM1, ATP2A3, APOBR, C5AR1, HEPHL1, KIF21B, SPMIP8, ACTG2, PRAM1, HS3ST3B1, HIGD1B, MMP12

Column: pcbi.1010761.s009.xlsx-Fib_GEMs-V5848
Genes (14): CCL23, ADGRE1, PLD4, TNNI2, EPCIP, CLEC7A, TMEM143, TOP2A, NCCRP1, H3-5, OMD, FAM25A, TGM1, MEFV

Column: pcbi.1010761.s009.xlsx-Fib_GEMs-V5849
Genes (12): CYYR1, SHROOM4, STAP1, ICOS, ABI3, SLCO4A1, COL14A1, NCOR2, LRFN1, ZNF708, DENND2D, KCTD21

Column: pcbi.1010761.s009.xlsx-Fib_GEMs-V5850
Genes (13): PI16, PLEKHB1, KCNMA1, TNFRSF9, TPRG1, PDE2A, DEFB4A, CCDC180, IL18R1, ICOS, PABPC3, SOX17, TNFRSF10A

Column: pcbi.1010761.s009.xlsx-Fib_GEMs-V5851
Genes (12): CD160, NECTIN4, SEMA3A, TNNC1, CD8A, ZNF554, CABLES2, CABP4, RGS1, P2RY11, CD27, COXFA4L2

Column: pcbi.1010761.s009.xlsx-Fib_GEMs-V5852
Genes (16): FAR2, HP, TMEM40, RHOJ, SMIM43, MNDA, ZNF585B, FAM184A, TNNI2, TREM2, HCAR3, RAMP3, TRAPPC14, PDGFB, ARRDC5, NRG1

Column: pcbi.1010761.s009.xlsx-Fib_GEMs-V5853
Genes (17): FES, GJA1, TRIM58, SPINK6, MYB, GZMM, CYSLTR1, ZNF382, GHRL, RASGRP3, ZNF18, TMPRSS11B, KIF13B, P2RY13, NRGN, KCNMB3, FBRSL1

Column: pcbi.1010761.s009.xlsx-Fib_GEMs-V5854
Genes (18): SMIM43, CR2, RCSD1, C12orf42, LRRC37B, DEGS2, CYBB, CBFA2T3, CPEB3, LILRB1, SH2D1A, NXPH4, BCKDHA, KIR3DL1, WBP1, IL2RB, UBASH3A, EMB

Column: pcbi.1010761.s009.xlsx-Fib_GEMs-V5855
Genes (14): ABI3BP, JAML, CIITA, SCGB1A1, LAMP5, ASS1, ASTE1, FLT4, CPA5, CD79A, LRRC25, LST1, CAPN3, CCL22

Column: pcbi.1010761.s009.xlsx-Fib_GEMs-V5856
Genes (15): WDR76, SAMD3, LILRA1, C1QA, CCR7, MSMP, PDE6B, SMPD3, HBA1, DAPP1, KRT81, ZBP1, MSMB, RAB37, THBD

Column: pcbi.1010761.s009.xlsx-Fib_GEMs-V5857
Genes (13): IL21R, BPIFB1, DUOXA2, SOSTDC1, RAD51B, RBL1, CTSW, S1PR1, CXCL6, CD34, PIP5K1B, KLHL6, CD36

Column: pcbi.1010761.s009.xlsx-Fib_GEMs-V5858
Genes (13): WIPF3, NHLRC4, RINL, PACSIN1, HS3ST1, CD86, SNX20, CD7, CTSG, CTLA4, PYHIN1, KCNK12, TNXB

Column: pcbi.1010761.s009.xlsx-Fib_GEMs-V5859
Genes (12): PECAM1, PLEKHB1, SOX9, REM2, HSF4, MS4A4A, TAS2R4, SPIB, TMOD1, CXCR3, ZNF441, LRCOL1

Column: pcbi.1010761.s009.xlsx-Fib_GEMs-V5860
Genes (16): EMB, NBPF15, PLCH2, CD86, TPRG1, KLK10, ERP27, NPW, HCK, SAA2, UPK1B, PRF1, ZC2HC1C, JAML, ASB2, TMIGD2

Column: pcbi.1010761.s009.xlsx-Fib_GEMs-V5861
Genes (15): CCR10, LIM2, RPS29, PRSS22, SEZ6, CRACR2A, ALG11, C1QB, CST6, KLK1, CPLX1, CTLA4, SEMA7A, MCEMP1, STXBP6

Column: pcbi.1010761.s009.xlsx-Fib_GEMs-V5862
Genes (17): SST, ARHGEF37, LY86, SEL1L3, AP1S3, TAGAP, SELL, IDO1, CLEC10A, CXCR6, PADI4, KCNJ8, HOXD9, RRM2, HARBI1, TRAPPC5, USP6

Column: pcbi.1010761.s009.xlsx-Fib_GEMs-V5863
Genes (14): PPP2R2B, ZNF296, GLT1D1, SCEL, PITPNM2, CLEC4E, IGFL2, PROCA1, LIM2, ADAMTS9, CP, CCL28, MPP7, GIMAP7

Column: pcbi.1010761.s009.xlsx-Fib_GEMs-V5864
Genes (14): H3C10, ARMH1, FGD2, LY9, SPRR2G, LPAR5, CCDC102B, SCGB3A1, SLC27A2, KRABD2, LRFN1, LILRA6, GPR84, PTGIS

Column: pcbi.1010761.s009.xlsx-Fib_GEMs-V5865
Genes (13): ERP27, TMEM100, KRTDAP, ARAP2, LGALS7B, ZC3H12D, APOBEC3H, DNHD1, HPGD, CD300A, FCN1, C5AR2, ITPRIPL1

Column: pcbi.1010761.s009.xlsx-Fib_GEMs-V5866
Genes (13): P2RY8, LIPT2, SLAMF9, RAB33A, NOXA1, PLK1, CX3CR1, GPC3, KRT1, CD34, NOD2, TOX, STAC3

Column: pcbi.1010761.s009.xlsx-Fib_GEMs-V5867
Genes (15): GRAP2, DUOXA2, GZMM, SPI1, NOD2, USP9Y, SH2D3C, SLC16A6, RGS9, IKZF3, SPRR2B, ROBO4, P2RY14, EPB41L3, SULT2B1

Column: pcbi.1010761.s009.xlsx-Fib_GEMs-V5868
Genes (13): ZBTB16, EFNA5, TOX, PDK4, XCL2, SPRR2F, TCAP, SMIM43, FRAT1, PADI4, FCGR1A, FCGBP, CCN5

Column: pcbi.1010761.s009.xlsx-Fib_GEMs-V5869
Genes (12): KIR2DL1, KLHL17, MS4A6A, FCGBP, SPOCK2, CD27, PRF1, GNGT2, AP1S3, IL22, AZGP1, PLCB2

Column: pcbi.1010761.s009.xlsx-Fib_GEMs-V5870
Genes (16): TLR1, NDOR1, STS, SH2D1A, PDE3B, CXCL17, TNFRSF9, PKHD1L1, LIM2, BMP2K, FGFBP1, MZB1, CCL4L2, CCL22, KLK6, ZNF582

Column: pcbi.1010761.s009.xlsx-Fib_GEMs-V5871
Genes (13): VPREB3, CXCR5, MCTP2, NELL2, GALNT6, CHN2, MAL2, OVOL1, CDH5, PCLAF, NCAM1, CCL3L3, KRT81

Column: pcbi.1010761.s009.xlsx-Fib_GEMs-V5872
Genes (15): TMEM164, NCR1, CD70, LRRC2, LAG3, PDE6G, MARCO, SPINT2, THEMIS, CDCA7, TMOD1, PSD4, PRICKLE4, SPMIP8, MAGEE1

Column: pcbi.1010761.s009.xlsx-Fib_GEMs-V5873
Genes (14): LYPD2, GPR183, ZNF440, GPR15LG, PLXDC2, NMUR1, UBASH3A, DNAAF1, TFR2, CDK1, MUCL1, KLK1, ADH7, ZNF329

Column: pcbi.1010761.s009.xlsx-Fib_GEMs-V5874
Genes (13): TESC, LY86, CD8B, FAM24B, PIK3AP1, GIMAP8, AMTN, CHN2, GPC3, SLAMF6, ZNF552, COL14A1, UBE2C

Column: pcbi.1010761.s009.xlsx-Fib_GEMs-V5875
Genes (13): TGM1, ZNF180, TMEM182, RGS13, EHF, ZNF747, RANBP6, DIPK2B, TPSAB1, APOBEC3H, BCKDHA, MKI67, PF4

Column: pcbi.1010761.s009.xlsx-Fib_GEMs-V5876
Genes (13): SP140, C1orf162, DENND11, CATSPERG, C11orf21, CD74, SCT, PTPRO, IL18RAP, FAM78A, CSF2, HOXD9, COMP

Column: pcbi.1010761.s009.xlsx-Fib_GEMs-V5877
Genes (14): EMB, IL10, ZNF142, CD34, SPINK5, RBL1, CCL18, HBA1, MNMIP1, ZNF441, ODAPH, CD52, PLEK, NLRP12

Column: pcbi.1010761.s009.xlsx-Fib_GEMs-V5878
Genes (14): USP51, FLT4, ABCA7, GRAMD1B, S100B, LTA, CAVIN2, MYL2, GATA2, MYBL1, MMRN2, NHLRC4, ACP3, GPR27

Column: pcbi.1010761.s009.xlsx-Fib_GEMs-V5879
Genes (12): COMP, CPNE7, PIK3C2B, SLAIN1, LTB, BEND7, TYW1B, SH3TC1, LASP1NB, CCR2, GPAT3, APOBEC3A

Column: pcbi.1010761.s009.xlsx-Fib_GEMs-V5880
Genes (13): CLDN4, SH2D3C, LAT2, LRRC25, IL1B, SENP1, LASP1NB, NLRP3, RNF43, HSPA1L, UBE2C, MEOX1, SOX17

Column: pcbi.1010761.s009.xlsx-Fib_GEMs-V5881
Genes (12): P2RX5, NLRP3, PRKCB, PCSK1N, ZNF813, SCIMP, KREMEN2, ZAP70, SCT, GPR27, KCNQ1, VSIG1

Column: pcbi.1010761.s009.xlsx-Fib_GEMs-V5882
Genes (16): LRP2BP, DEFB1, CD244, PLCH2, CLEC4D, PLAG1, GZMB, PRSS57, LILRA5, ELN, CD160, CCRL2, MS4A7, TYROBP, GDF10, PDK4

Column: pcbi.1010761.s009.xlsx-Fib_GEMs-V5883
Genes (13): KIR3DL2, RAB33A, HCAR3, ARRDC5, UBXN2B, FPR2, FCN1, SH2D3C, C11orf21, PPP1R3E, DENND1C, CAVIN2, ERMP1

Column: pcbi.1010761.s009.xlsx-Fib_GEMs-V5884
Genes (18): SERPINB4, ANKS1B, BIRC5, WDR5B, KIAA1958, VNN2, SGSM1, CTLA4, ZNF879, OTOA, LCE3D, ZNF18, ZBED2, GZMM, GPR27, TOP2A, PIK3C2B, OMD

Column: pcbi.1010761.s009.xlsx-Fib_GEMs-V5885
Genes (16): C1orf162, CXCR3, SLN, RAB27B, JAKMIP1, SIRPG, HP, SPMIP8, RIC3, RNF43, ZNF585B, KIR2DL4, MPV17L, CLEC5A, MAOB, IL17RB

Column: pcbi.1010761.s009.xlsx-Fib_GEMs-V5886
Genes (15): HPGD, KLK8, OLR1, LRCOL1, GGT1, TMEM273, ASB2, CCNB2, PRDX1, TMEM86B, KREMEN2, IL1RN, MLC1, KLK1, TDRD7

Column: pcbi.1010761.s009.xlsx-Fib_GEMs-V5887
Genes (15): VIPR2, KIR3DL1, TAB3, HCK, LMTK3, SELL, F13A1, FLT1, PALMD, RLN2, RELN, THBD, HP, FCGR1A, MPZL3

Column: pcbi.1010761.s009.xlsx-Fib_GEMs-V5888
Genes (16): MATK, NRG1, SLC24A4, SLC9B1, ELMO1, FAM162B, ZNF845, CXCL17, EPB42, DAPK1, GATA2, ZNF184, ZNF816, MYO15B, TM4SF18, FAIM2

Column: pcbi.1010761.s009.xlsx-Fib_GEMs-V5889
Genes (14): SRGAP3, GPA33, SERPINA1, GFOD1, SBF1, CLCA2, ADGRF5, CSF3R, GLT1D1, ZNF80, SLA, ALDH1A1, TMIGD2, TNFRSF13C

Column: pcbi.1010761.s009.xlsx-Fib_GEMs-V5890
Genes (14): CD79A, CD19, SLAMF1, ANK3, AKAP5, CES4A, IL23A, F13A1, FCGBP, ZMYM3, CCL3L3, WBP2NL, SULT1B1, H2BC15

Column: pcbi.1010761.s009.xlsx-Fib_GEMs-V5891
Genes (15): SCML4, TPD52, SMIM43, HUS1B, TNFRSF25, S100B, CD36, ALDH1A3, ARHGEF15, DNAAF1, NCOR2, CD300E, NPIPB4, SLAMF7, FILIP1

Column: pcbi.1010761.s009.xlsx-Fib_GEMs-V5892
Genes (13): ZNF319, KRT75, BTLA, NFE2, IRAG2, ICOS, RGS1, DPEP2, DAPP1, LAMP3, LILRA6, SEMA7A, ALDH3A1

Column: pcbi.1010761.s009.xlsx-Fib_GEMs-V5893
Genes (16): PI16, MS4A7, SLX1A, PLA2G7, PARD6B, HS3ST1, EOMES, CCL18, ADAM28, FCER2, GPC3, SH2D1B, CD160, TMEM182, PLK1, RFESD

Column: pcbi.1010761.s009.xlsx-Fib_GEMs-V5894
Genes (14): S1PR5, IKZF3, B3GAT1, ASPN, TRAT1, LAX1, NRGN, FAIM2, LST1, TMEM170B, NRG1, NOXA1, CXCR3, ITGAM

Column: pcbi.1010761.s009.xlsx-Fib_GEMs-V5895
Genes (13): GJB2, SPMIP8, PLEKHG3, CYSLTR2, C1QB, OSBPL7, BANK1, FAM13C, PADI4, PSD4, TNFRSF13C, GPR27, RTKN2

Column: pcbi.1010761.s009.xlsx-Fib_GEMs-V5896
Genes (14): HIP1R, AP1S3, VAV1, AKAP5, P2RY13, MILR1, CXCL5, C5AR1, NCF2, CYP24A1, LRFN1, CES4A, PLA2G2A, IKZF3

Column: pcbi.1010761.s009.xlsx-Fib_GEMs-V5897
Genes (14): NBEAL2, SPTSSB, CKM, LGALS7B, MATN2, IL1RN, GPBAR1, GABRP, BTK, FUT7, IL2RA, CD86, LRRC69, TPRG1

Column: pcbi.1010761.s009.xlsx-Fib_GEMs-V5898
Genes (15): ANO9, GPR171, TNFRSF9, CLIC5, OLIG1, ODAPH, POU2AF1, SPI1, A2ML1, ZAP70, LILRA4, ZNF107, VNN2, PDGFB, ESR2

Column: pcbi.1010761.s009.xlsx-Fib_GEMs-V5899
Genes (14): SAP25, PCED1B, GDPD1, SNAPC4, IDO1, KCNMB3, TM4SF18, CLDN3, MMP25, ZBP1, ALDH1A3, PRSS57, LYZ, NFE2

Column: pcbi.1010761.s009.xlsx-Fib_GEMs-V5900
Genes (17): TNFRSF8, CD226, TMEM244, FCER2, RBP7, CD247, NCR1, FAM24B, CTLA4, SOX2, EFNA5, SLC24A4, ANK3, NOSTRIN, ITGAM, PTGIS, SPMIP8

Column: pcbi.1010761.s009.xlsx-Fib_GEMs-V5901
Genes (15): KMO, ABI3BP, CENPF, LGALS7, ASRGL1, ITPRIPL1, KLRC2, TIGIT, HPGD, KLK5, AURKB, SLC14A1, LCE3D, BFSP2, KRT86

Column: pcbi.1010761.s009.xlsx-Fib_GEMs-V5902
Genes (16): CD1C, ZBED2, KIF21A, FCGR1A, PTPRB, PITPNM2, RHEX, CD33, TFR2, LYG2, PDGFRA, FAM13C, UBASH3B, LIPT2, CLIP4, SPRR2E

Column: pcbi.1010761.s009.xlsx-Fib_GEMs-V5903
Genes (12): SLAMF7, KLRK1, ERMN, ZNF708, MYB, CA9, KCNK5, CEMIP, PLCXD1, IL2RA, CCDC18, MPP7

Column: pcbi.1010761.s009.xlsx-Fib_GEMs-V5904
Genes (16): FAM177B, ABCB4, CR1, CCL13, IL7R, IL1B, LIPT2, IL2RB, IGSF22, VSTM1, CTLA4, PATL2, H4C16, DEFB4A, ZSCAN16, TNFSF4

Column: pcbi.1010761.s009.xlsx-Fib_GEMs-V5905
Genes (12): FCGR3A, GALNT6, PSD4, IL17RB, FAM53B, SMPD3, C5AR1, LYG2, ICOS, TMSB15B, MS4A6A, IGSF22

Column: pcbi.1010761.s009.xlsx-Fib_GEMs-V5906
Genes (15): CHI3L1, CCNA2, UTS2, LAT2, CATSPER1, TREM2, MPEG1, CEACAM1, PSD4, DRAXIN, CD8A, GKAP1, KCNQ1, SLC45A3, NOXA1

Column: pcbi.1010761.s009.xlsx-Fib_GEMs-V5907
Genes (12): RNASE6, FAM110D, TMEM229B, CIMIP2B, CD300A, MYL1, HS3ST1, MYO7A, NCF2, C1QA, BRSK1, DPEP2

Column: pcbi.1010761.s009.xlsx-Fib_GEMs-V5908
Genes (14): TIRAP, KLHL3, SLC16A13, CR2, ZNF564, CCDC141, CD2, SHD, ZG16B, SHISAL2A, FCGR1A, P2RY14, SYNPO2, ZNF440

Column: pcbi.1010761.s009.xlsx-Fib_GEMs-V5909
Genes (14): KLHDC7B, PRSS57, MS4A1, RHEX, ZNF587B, PPP1R3E, ZAP70, MMRN2, ADGRE1, MMP25, LST1, TMEM100, NCCRP1, ASPM

Column: pcbi.1010761.s009.xlsx-Fib_GEMs-V5910
Genes (16): XCL2, GABRP, GPR171, ALDH3A1, ZG16B, CPEB3, LILRB4, ZNF552, C20orf204, ZNF253, CD1D, DAPK2, GPC3, ZBTB18, CCR7, GNG8

Column: pcbi.1010761.s009.xlsx-Fib_GEMs-V5911
Genes (14): P2RY14, THEMIS, NCR1, AURKB, KCNN4, STEAP4, RRM2, GATA2, ICA1, CLDN10, EDN2, SLA, DEPDC5, AMTN

Column: pcbi.1010761.s009.xlsx-Fib_GEMs-V5912
Genes (13): ACTC1, BNC2, LGALS2, GIMAP7, LY9, CCR5, ERMN, RGS13, CPLX1, C11orf21, PABIR3, CXCR3, TESPA1

Column: pcbi.1010761.s009.xlsx-Fib_GEMs-V5913
Genes (16): PRKCB, FCGR3A, DEFB1, AGFG2, RGS13, CCDC146, PSCA, LST1, AIF1, SLN, HSPA6, RGL4, TMEM170B, KRT4, ESAM, B3GNT7

Column: pcbi.1010761.s009.xlsx-Fib_GEMs-V5914
Genes (13): P2RX5, ZNF793, REM2, DKK1, TNNT3, ZNF845, KIR3DL1, LMTK1, MMP12, ZNF747, TSPOAP1, SMIM5, FOXO4

Column: pcbi.1010761.s009.xlsx-Fib_GEMs-V5915
Genes (16): TNFRSF8, ERMP1, DTHD1, FCGBP, IVL, NCAM1, LRRC26, LAX1, TCFL5, DENND1C, TNFSF4, IPCEF1, GZMM, PAGE2, RTN1, KLK5

Column: pcbi.1010761.s009.xlsx-Fib_GEMs-V5916
Genes (15): MPP7, BLM, AKR1B10, GPR65, KIR2DL1, TMPRSS11E, FAM177B, TMEM154, NUP210, CPNE7, PIP5K1B, IGFLR1, RPS29, CCDC102B, TFPI2

Column: pcbi.1010761.s009.xlsx-Fib_GEMs-V5917
Genes (14): L1TD1, AMZ1, CLDN3, MYO15B, C12orf42, ZNF142, FCRL6, SLC4A8, CBFA2T3, MBNL3, GIMAP6, BLK, KLHL3, CXCR2

Column: pcbi.1010761.s009.xlsx-Fib_GEMs-V5918
Genes (16): SCN3B, FCGR2B, TMC5, NELL2, PACSIN1, MYH11, TBCCD1, TGM1, MS4A1, JAG2, ENPP5, SEMA7A, MAL2, SIT1, DENND11, SLC14A1

Column: pcbi.1010761.s009.xlsx-Fib_GEMs-V5919
Genes (14): APOA1, HBA1, SERPINB2, KRT1, ERMN, UBASH3A, LIPT2, SEL1L3, ZNF683, ADAP2, PTGIS, NXPH4, TMEM156, TGFA

Column: pcbi.1010761.s009.xlsx-Fib_GEMs-V5920
Genes (15): KRTDAP, SLC4A8, FXYD2, ZNF280B, MSMB, KRT86, PYHIN1, SPRR2G, SERPINB4, PRKCB, CHIT1, ZBP1, KLRK1, MYH11, SBK1

Column: pcbi.1010761.s009.xlsx-Fib_GEMs-V5921
Genes (14): RAB39B, MSMB, LGALS7B, MYO7A, TNFRSF13C, TCAP, PLK1, SMIM22, IPCEF1, RAB37, AIF1, EPB42, SH2D1B, TYROBP

Column: pcbi.1010761.s009.xlsx-Fib_GEMs-V5922
Genes (15): TREM2, MPZ, TIMD4, GIPR, ZNF382, B3GAT1, ATP1A3, ZNF879, MAGEE1, ZNF77, EOMES, KIR2DL1, MYO7A, CSF3R, EBI3

Column: pcbi.1010761.s009.xlsx-Fib_GEMs-V5923
Genes (14): RBP7, CD8A, WDFY4, AMY2B, DEGS2, AKR1C3, YJEFN3, HK3, B3GAT1, STC1, USF1, ZBTB16, MYCL, C1QB

Column: pcbi.1010761.s009.xlsx-Fib_GEMs-V5924
Genes (13): CXCR3, PRF1, CCDC102B, LILRB1, CD4, PSD4, GPR35, ZNF831, BRICD5, B3GAT1, IFNG, PITPNM2, MPZ

Column: pcbi.1010761.s009.xlsx-Fib_GEMs-V5925
Genes (16): CYYR1, FCRL1, GZMK, CD177, SPRR3, SULT1B1, CLIC5, NCF1, FCER2, KRT23, C3AR1, VPREB3, PLEK, MKI67, NLRP12, DPF3

Column: pcbi.1010761.s009.xlsx-Fib_GEMs-V5926
Genes (16): SCML4, FUT7, CD247, MSMB, PIK3AP1, FCGR1A, FCRLA, PRICKLE4, HSH2D, EMCN, DEFB1, OCLN, PRKCQ, AOAH, SCT, ODAPH

Column: pcbi.1010761.s009.xlsx-Fib_GEMs-V5927
Genes (10): PLEKHB1, ARAP2, GGT1, MRC1, RHOU, MYO15B, ANKRD36B, SIGLEC10, PIK3CG, NBPF3

Column: pcbi.1010761.s009.xlsx-Fib_GEMs-V5928
Genes (14): RNF144B, IL17A, RGS1, FCRL1, HCAR2, PSD4, PACSIN1, PROB1, TNF, KRT75, PPP1R14A, C16orf54, JSRP1, DTHD1

Column: pcbi.1010761.s009.xlsx-Fib_GEMs-V5929
Genes (15): GZMH, PLK1, TMOD1, ZNF726, SNAI3, ANKS1B, ASPM, FOLR3, SWT1, GPR141, PIGR, CYYR1, PYHIN1, ADAMDEC1, LIPT2

Column: pcbi.1010761.s009.xlsx-Fib_GEMs-V5930
Genes (14): CLEC4D, SCGB3A1, CD1A, PIGR, ZNF441, PBX4, IL36G, UBE2C, DENND1C, RGS13, SYNPO2, WDR76, FASLG, RAB12

Column: pcbi.1010761.s009.xlsx-Fib_GEMs-V5931
Genes (14): CCL28, WIPF3, FUT7, WNT10A, RNF125, SEL1L3, NPW, CHST13, WNT2, RBP7, SCGB1A1, NCF2, NAIP, KLRB1

Column: pcbi.1010761.s009.xlsx-Fib_GEMs-V5932
Genes (14): DEFB4A, TOX, GZMB, NLRC3, SLFN13, CALML5, CCR4, DLL4, CCR2, BTLA, SLC9B1, TRIM58, TACC3, KIF19

Column: pcbi.1010761.s009.xlsx-Fib_GEMs-V5933
Genes (16): SERPINB2, FRZB, MAST3, XCL1, SERPINA1, FOXP3, NFAM1, AZGP1, FXYD2, GPR27, CD3G, TRAPPC5, GPR65, ZNF707, TTN, ADGRF1

Column: pcbi.1010761.s009.xlsx-Fib_GEMs-V5934
Genes (11): CSF2RA, LAIR2, IKZF3, POU2AF1, MPEG1, LYPD2, ADGRF5, SCGB3A1, MYO15B, LILRA5, SNED1

Column: pcbi.1010761.s009.xlsx-Fib_GEMs-V5935
Genes (16): ADTRP, IL2RA, CCNYL1, ZNF200, GPR141, NUP210, CNR2, ENPP5, CD96, CLDND2, KLRK1, APOBEC3H, BLK, MMP7, SCN3B, FLT4

Column: pcbi.1010761.s009.xlsx-Fib_GEMs-V5936
Genes (13): MUC4, AGMAT, ZNF792, PPP1R14A, LGALS2, SELL, AFF3, HIP1R, TNFSF4, GAS7, KREMEN2, VIPR1, TSGA10

Column: pcbi.1010761.s009.xlsx-Fib_GEMs-V5937
Genes (14): ASB2, ATP8A1, CLMB, TMEM273, CCR5, SH2D1B, H4C16, KLK11, CARD11, TCAF2, SYP, PACSIN1, CD200R1, KRT80

Column: pcbi.1010761.s009.xlsx-Fib_GEMs-V5938
Genes (14): CD101, ZNF80, SST, RAB37, LRFN1, GPR34, PLEKHN1, TOP2A, TNFSF4, KLK1, IRAG2, FCGR3A, GSTA1, CD6

Column: pcbi.1010761.s009.xlsx-Fib_GEMs-V5939
Genes (17): LILRA2, HPGD, PRICKLE4, GOLGA7B, NR5A2, CR2, PLEK, S100A14, ZXDA, RAB11FIP4, VSTM1, B3GAT1, KLHL6, SDR16C5, ZNF280B, ALDH1A1, DENND2D

Column: pcbi.1010761.s009.xlsx-Fib_GEMs-V5940
Genes (15): CD1D, GFI1, LGALS2, TF, TPD52, MEFV, DRC2, CD300LB, NCCRP1, RTN1, GIMAP6, ZNF726, GIPR, CBFA2T3, AGR2

Column: pcbi.1010761.s009.xlsx-Fib_GEMs-V5941
Genes (11): CDCA7, CD247, KLRF1, ACP3, CD33, SH2D1B, TNFRSF17, ELN, GIPR, MLC1, CYP24A1

Column: pcbi.1010761.s009.xlsx-Fib_GEMs-V5942
Genes (13): GCHFR, CELA1, HCAR3, ZC3H12D, WBP2NL, TMC5, EFNA5, CD209, ST3GAL5, TLR7, CD177, LAMP3, KLK8

Column: pcbi.1010761.s009.xlsx-Fib_GEMs-V5943
Genes (14): ZNF182, UTS2, LILRA2, TMEM40, SGSM1, OTOA, NCOR2, CD300A, SLC25A40, ODAPH, ENHO, CCL7, FGR, PAGE2

Column: pcbi.1010761.s009.xlsx-Fib_GEMs-V5944
Genes (14): CXADR, ZNF182, GZMK, PAGE2, TLR7, RASGRP4, PABPC1L, ZNF551, NMUR1, DHX34, ITGAX, CLEC4C, ADAMDEC1, TNFRSF17

Column: pcbi.1010761.s009.xlsx-Fib_GEMs-V5945
Genes (12): SAA2, FOLR3, CD40LG, CLDND2, EHF, PLEK, TAGAP, EBI3, ZKSCAN2, FRAT1, GNGT2, DPF3

Column: pcbi.1010761.s009.xlsx-Fib_GEMs-V5946
Genes (14): LIPT2, GOLGA8Q, DOCK2, AMTN, CYBB, C1QA, SLC27A2, KIR3DL1, NCCRP1, CD70, ZNF700, RBM34, SAMSN1, FBP1

Column: pcbi.1010761.s009.xlsx-Fib_GEMs-V5947
Genes (12): SAMD3, NLRP3, CDK1, KLRB1, ERMN, PRKCQ, CCL13, PLCH2, NELL2, GRAP, GZMM, PTGIS

Column: pcbi.1010761.s009.xlsx-Fib_GEMs-V5948
Genes (16): TIMD4, ICA1, CD96, FCER2, KIR2DL3, CD5, SPRR2F, TMOD1, NLRP2, NPPC, KRT1, GNG4, ARAP3, ZBP1, CXCR5, NFAM1

Column: pcbi.1010761.s009.xlsx-Fib_GEMs-V5949
Genes (15): S100B, MCOLN2, RIC3, HCAR3, ITGB2, CCDC30, AGR3, PODXL, LRRC25, SERPINA1, SYNPO2, CD4, TIGD7, ACCS, RTN1

Column: pcbi.1010761.s009.xlsx-Fib_GEMs-V5950
Genes (14): DHX34, MYBL1, CDKN3, CD300LF, GPR35, NEFL, CXCR5, CDK1, SPMIP4, PRAM1, CX3CR1, PDZD4, ZBTB32, ACTA1

Column: pcbi.1010761.s009.xlsx-Fib_GEMs-V5951
Genes (13): GRAP2, KRT23, ZNF879, SMIM22, SOX17, SOSTDC1, PYHIN1, NCF1, C1orf162, SDR16C5, ENHO, TPD52, MATK

Column: pcbi.1010761.s009.xlsx-Fib_GEMs-V5952
Genes (16): RTN1, DENND2D, GATA3, SEL1L3, ZNF831, SLCO2B1, SPINK5, CAPN3, NRROS, IL36G, TINAGL1, GZMH, TNFSF14, ZNF484, PAX5, PLD4

Column: pcbi.1010761.s009.xlsx-Fib_GEMs-V5953
Genes (13): ITGAM, ACTL8, VIPR2, PLEKHB1, CXCL17, GZMM, ACTG2, FASLG, NAP1L2, KLK10, ADGRF5, KLHL6, TF

Column: pcbi.1010761.s009.xlsx-Fib_GEMs-V5954
Genes (15): TRIM46, NLRP12, MYEF2, GNG4, ACTL8, GPR160, ZNF319, SLCO4A1, LRRC75A, GSR, GZMM, MMP13, FOXP3, SOX17, TPD52

Column: pcbi.1010761.s009.xlsx-Fib_GEMs-V5955
Genes (14): SYTL3, PODXL, PNMA5, COL11A1, ANK3, IL2RB, KREMEN2, PDE6G, IL17RB, AMTN, NELL2, TMEM229B, CENPL, WFDC1

Column: pcbi.1010761.s009.xlsx-Fib_GEMs-V5956
Genes (13): DENND1C, CD244, GIMAP7, TIE1, SMIM43, FGFBP1, KLRB1, CTSW, ADM5, PLXNC1, EPCIP, IGF1, KIR3DL1

Column: pcbi.1010761.s009.xlsx-Fib_GEMs-V5957
Genes (19): ZNF280B, TACC3, CHIT1, SERPINB4, KANSL1L, ZNF296, CD36, IKZF3, SIRPB2, CR1, MS4A6A, ZNF671, CXCR2, VPREB3, PIGR, PABPC1L, TLR4, KIF19, TMOD1

Column: pcbi.1010761.s009.xlsx-Fib_GEMs-V5958
Genes (16): DMGDH, SNX20, SLC18A2, ACTL8, ODAPH, ALDH3A1, IFITM10, FCER2, CD300A, SNX10, TTN, SLC14A1, NCF1, OSM, NLRP3, KLRB1

Column: pcbi.1010761.s009.xlsx-Fib_GEMs-V5959
Genes (12): ABCD2, GSTP1, SEMA3C, ZNF182, HOXB3, PADI4, MS4A2, PCSK1N, WFDC1, SERPINB7, S100Z, PTCRA

Column: pcbi.1010761.s009.xlsx-Fib_GEMs-V5960
Genes (18): MBOAT1, ZXDA, CD79A, FAM162B, MYL1, BTK, PRKCB, EPHA4, SMIM43, CLEC12A, ITK, OLIG1, P2RX5, CLDN10, ADAT2, CKM, ST6GALNAC3, LTF

Column: pcbi.1010761.s009.xlsx-Fib_GEMs-V5961
Genes (14): FGD3, OLR1, LPAR5, IL2RB, FAM3D, ZNF257, TCP11L2, WDFY4, SMIM22, PLCXD1, RGS5, ZBED2, LGALS2, TSPOAP1

Column: pcbi.1010761.s009.xlsx-Fib_GEMs-V5962
Genes (15): CMTM2, C3AR1, BPIFB1, LIPE, JCHAIN, HS3ST1, SLC16A13, KMO, SPINK6, P2RY8, CD22, NFE2, TFEC, H4C16, H2AC8

Column: pcbi.1010761.s009.xlsx-Fib_GEMs-V5963
Genes (14): HPGD, LY86, MPV17L, CDK1, FCAR, APOA1, CD33, ZNF80, GLT1D1, P2RY10, RASGRP4, IGF1, CATSPER1, COX4I2

Column: pcbi.1010761.s009.xlsx-Fib_GEMs-V5964
Genes (15): PIK3AP1, HDAC9, DEFB4A, AIF1, ENHO, PLCL1, TAL1, MPP7, SERPINB2, CD7, DNHD1, FMO4, SEPSECS, GSTA1, CHI3L2

Column: pcbi.1010761.s009.xlsx-Fib_GEMs-V5965
Genes (14): SLC24A4, CD70, MYH11, KIR3DL2, HSH2D, MSMP, ZNF540, VAV1, PIGR, ACTL8, IL12RB2, CD247, CD33, DAPP1

Column: pcbi.1010761.s009.xlsx-Fib_GEMs-V5966
Genes (13): SERPINA1, GLCCI1, MCTP1, FCGR2A, GZMK, CNFN, TMEM154, ST6GALNAC3, ADGRG3, CBFA2T3, DENND2D, CATSPER1, ZC3H12D

Column: pcbi.1010761.s009.xlsx-Fib_GEMs-V5967
Genes (11): PLAAT2, CPNE7, VAMP1, CCR6, TSPAN7, RNASE6, THEMIS, KMO, SLAMF9, SLC51A, PROK2

Column: pcbi.1010761.s009.xlsx-Fib_GEMs-V5968
Genes (14): SIGLEC14, PLK1, MCAM, BDKRB2, MSR1, LRCOL1, COXFA4L2, ACTC1, LGR6, TXK, CPA5, TAFA2, KLHL6, FCRL1

Column: pcbi.1010761.s009.xlsx-Fib_GEMs-V5969
Genes (14): ZC3H12D, ZNF682, PPBP, RNASE2, CA2, SERPINA1, ZNF319, IL2RA, TBX21, FUT7, CD300C, AZGP1, CD177, LAIR1

Column: pcbi.1010761.s009.xlsx-Fib_GEMs-V5970
Genes (15): CLEC5A, VSTM1, GZMM, CD33, DENND1C, ARHGEF15, RNASE2, UCN, SST, C16orf54, XCL1, FPR2, MMP7, TNNT3, RELN

Column: pcbi.1010761.s009.xlsx-Fib_GEMs-V5971
Genes (17): SLC4A8, KLK1, SPIB, CD52, GALNT6, MRC1, IL1RN, CD8A, FCGBP, HK3, PLCL1, ARHGEF3, SERPINI1, CYBB, PILRA, CX3CR1, DAPK2

Column: pcbi.1010761.s009.xlsx-Fib_GEMs-V5972
Genes (14): MLC1, LGALS2, RBKS, CCDC102B, CD177, APOBEC3H, HSH2D, FAM110A, SOX17, CRTAM, TFR2, DPT, LRRC2, KLRC2

Column: pcbi.1010761.s009.xlsx-Fib_GEMs-V5973
Genes (15): AKR1C2, PF4, OLIG1, DLL4, SYP, ABCA4, ZNF701, KIFC2, PADI4, SFMBT2, ESAM, MNDA, PIK3C2B, FLT1, MCAM

Column: pcbi.1010761.s009.xlsx-Fib_GEMs-V5974
Genes (16): NECTIN4, FCRL3, ITPRIPL1, LPAR2, ADGRG3, ATP8A1, GCNT2, MYH11, FIBIN, EMCN, FCGR1A, ACRBP, SMIM5, ASB2, LTF, PPP1R14A

Column: pcbi.1010761.s009.xlsx-Fib_GEMs-V5975
Genes (15): HAL, SLA2, MATK, LTA, BLK, MMRN2, MKI67, GJB6, CD8A, FOLR3, TNNC1, POU2AF1, NCR1, SLAMF1, NDST2

Column: pcbi.1010761.s009.xlsx-Fib_GEMs-V5976
Genes (16): SPRR2B, CYP24A1, GJB6, C16orf54, HIGD1B, LMTK3, USP51, LRP2BP, SIRPB1, CCL3L3, CATSPERG, TMEM170B, SST, HS3ST1, CYSLTR2, CLEC7A

Column: pcbi.1010761.s009.xlsx-Fib_GEMs-V5977
Genes (15): TNNT3, SMIM5, HK3, ARRDC5, RASGRP3, CLIC5, LRRC26, THEMIS, WFDC1, PIGR, ADM5, FCGR3A, CHN2, STAC3, ARHGEF26

Column: pcbi.1010761.s009.xlsx-Fib_GEMs-V5978
Genes (17): LILRB4, KLK1, SLCO2B1, VSIG1, UBASH3B, PDZD4, SIGLEC10, TIGIT, PF4, LAMP3, LRRC2, PYHIN1, AMZ1, NLRP12, SYNPO2, CD34, AFF3

Column: pcbi.1010761.s009.xlsx-Fib_GEMs-V5979
Genes (16): ZNF280B, ACSM3, PCDH12, SMIM5, DIPK2B, MYO15B, NCF1, TNNT3, SERPINB4, GIMAP6, KIR2DL3, ELAPOR1, CLEC12A, IL36RN, LILRB2, NRROS

Column: pcbi.1010761.s009.xlsx-Fib_GEMs-V5980
Genes (16): PPBP, IRF5, DLEU7, IGSF6, KREMEN2, DAPL1, KLRK1, OVOL1, CD200R1, PIK3C2B, LYPD2, KIR2DL4, CCNB2, SPN, NR5A2, DAPP1

Column: pcbi.1010761.s009.xlsx-Fib_GEMs-V5981
Genes (18): DSC3, ZBTB33, AOAH, TRIM58, NR5A2, PSD4, KRT80, PDE6G, SHISAL2A, GJA4, JCHAIN, BCL2L14, FBXO41, SLA2, TFEC, KRT78, FXYD7, LILRB1

Column: pcbi.1010761.s009.xlsx-Fib_GEMs-V5982
Genes (14): MYBL2, CCNB2, CD28, GCNT2, MYEF2, NECTIN4, LILRA1, SHISAL2A, RAB33A, GDF10, CHRNE, OLIG1, IL18RAP, ARAP2

Column: pcbi.1010761.s009.xlsx-Fib_GEMs-V5983
Genes (15): KLRC1, MYL2, TFEC, SLCO4A1, PROK2, CYBB, ELAPOR1, CD8B, ARHGEF37, FGFBP2, CTSG, H1-3, CMTM2, NAP1L2, RGS5

Column: pcbi.1010761.s009.xlsx-Fib_GEMs-V5984
Genes (17): HAVCR2, KRTDAP, ACP3, TMEM156, CNR2, RTN1, P2RY8, MSMP, CD28, VNN2, CD2, MS4A6A, CEMIP, PARP15, DHRS9, LIM2, SAMD3

Column: pcbi.1010761.s009.xlsx-Fib_GEMs-V5985
Genes (13): ESAM, KRTDAP, PROK2, FOXP3, NUP210, CD80, ADM5, CXCR2, PTX3, EAF2, AMY2B, AIF1, KRT78

Column: pcbi.1010761.s009.xlsx-Fib_GEMs-V5986
Genes (13): ITGB6, PPM1N, FBP1, PITPNM2, MUC4, LPAR2, C2CD4B, TRIM73, PRSS57, ADAMDEC1, VSIG4, GIMAP8, DTHD1

Column: pcbi.1010761.s009.xlsx-Fib_GEMs-V5987
Genes (13): NAIP, HK3, GPR84, CCDC102B, OLR1, KRT6C, CAMK4, MAN1C1, ADAP1, SERPINB4, LIM2, FAM13C, CYP24A1

Column: pcbi.1010761.s009.xlsx-Fib_GEMs-V5988
Genes (12): FAXDC2, OLR1, ASGR2, TREM2, SGSM1, NCR3, ZG16B, CCL4L2, ADGRG3, PILRA, CXCL17, GPBAR1

Column: pcbi.1010761.s009.xlsx-Fib_GEMs-V5989
Genes (15): P2RY8, FUT7, CDC20, ANKRD55, GPRASP1, DENND1C, SYP, PI16, BANK1, FABP4, GDF10, NOXA1, CX3CR1, AKR1C2, GRAMD1B

Column: pcbi.1010761.s009.xlsx-Fib_GEMs-V5990
Genes (17): CLEC4D, CPNE7, PLCH2, IRF5, CLEC10A, CPLX1, ATR, MYL2, GPAT3, TNNT1, RGS9, MROH1, GPR171, HOXD9, FGF4, TTN, PPIAL4G

Column: pcbi.1010761.s009.xlsx-Fib_GEMs-V5991
Genes (15): MAOB, GNG4, TMEM170B, GRAP2, MROH1, CCR7, IL1R2, SLC24A4, GZMK, IGFL2, STATH, ANKRD22, GGT1, C12orf42, CST6

Column: pcbi.1010761.s009.xlsx-Fib_GEMs-V5992
Genes (15): MYBL2, FAM169A, CLCA2, WIPF3, UTS2, PYHIN1, CALML3, SPNS2, ABCD2, FAM110D, PODXL, RGS13, ATP8A1, GPBAR1, ESM1
